Paper: PMC9523487
Source: Rummagene, which extracts columns of genes from supplementary tables. Genes are given as human symbols even where the study used another organism, and not in the table's order.

Column: Table3.DOCX-0-Genes
Caption: Click here for additional data file
Genes (5): COL11A1 COL15A1 COL5A1 COL6A3 COL8A2
